Gene lists read by software from the paper's tables and supplementary files (Rummagene). Names were converted to human gene symbols, whatever the organism studied; row order is not kept.

Genes (71): AKAP7, ARHGAP6, ARHGEF12, CALD1, CCDC39, CD274, CLU, CMTM5, CROT, CXCL10, DCT, DDX59, DOK5, DRC10, ELMOD2, ETV7, FADD, FAM149A, FCAR, FXN, GALNTL5, GGT1, GP1BB, GP6, HEPH, HFM1, IFI27L2, IFIT1, IFIT5, IGF2BP2, ISG15, ISG20, ITGA2B, ITGB3, KLF11, LTF, MFSD2B, NCOR1, NR4A3, NUDT15, OAZ1, PARVB, PF4, PIGA, PLXNB3, PMAIP1, PRDX6, PTPRK, RBPMS2, RHBDL2, RSAD2, S100A12, S100A8, SEC62, SERPINB2, SIGLEC1, SLC30A1, SPO11, SPOPL, TAF6L, TGM2, TRDMT1, TUBB1, VASH1, WWC2, XPO1, YBX3, ZDHHC2, ZNF529, ZNF674, ZNFX1
Column: pone.0153615.s003.xlsx-LFMvHFM_D0-GeneName
Caption: significantly positively or negatively correlated with the LFM phenotype are provided in supplementary files **S3**  Differentially Expressed Genes between Fetal Mortality Groups.Excel file of lists of whole blood differentially expressed genes for comparison of low and high fetal mortality groups. 10 tabs.(XLSX)  Click here for additional data file

Genes (449): ABCB1, ABCC5, ABHD5, ABI3, ABTB3, ACER2, ACSL1, ACSL4, ACSL6, ACVR1B, ADGRE1, ADGRE2, ADGRG3, ADORA1, AGFG1, AGGF1, AIG1, AKAP10, AKAP13, ALAS1, ALDH5A1, ALOX5AP, ALPK1, AMBRA1, AOC1, AP1S3, AP4B1, AP5B1, APH1B, APOBR, ARAP1, ARAP3, ARG2, ARHGAP26, ARID3A, ARID5A, ASAP3, ASPA, ASRGL1, ATF3, ATP1B1, ATP6V0D1, ATP6V1C1, B3GNT5, B4GALT1, B4GALT5, BCL2A1, BCL2L15, BCL3, BIN3, BNIP5, BTG2, C1orf162, C4A, C4BPA, C5AR1, C5AR2, CAPN3, CARD19, CARS1, CASS4, CC2D2A, CCDC66, CCL23, CCND3, CCR1, CCRL2, CD14, CD27, CD28, CD3D, CD44, CD58, CD68, CD82, CD8B, CDC42EP4, CDKN2D, CDS2, CEP70, CEP78, CERS4, CFAP68, CFD, CHI3L1, CHST10, CITED2, CLPTM1, CLU, CMIP, COMMD9, COXFA4L3, CPEB2, CPT1A, CREB3L3, CRISPLD2, CRTAM, CRTC2, CSF2RA, CSF2RB, CSRNP1, CSTB, CTLA4, CYP2C8, CYTH4, DBF4, DBN1, DEDD2, DENND3, DHCR24, DHX34, DHX8, DIXDC1, DMTN, DNAJA4, DNMBP, DOK5, DPH5, DRC10, DUSP2, ECE1, EGFL7, EOGT, ETS2, EVI2B, FAM171B, FAM89A, FASLG, FBXL5, FCER1G, FFAR2, FGR, FLOT2, FOLR1, FOXN2, FOXO4, FURIN, GAB2, GABARAP, GALNT1, GAS7, GATAD2A, GATD1, GBA1, GCLM, GCNT4, GEN1, GFI1, GGT1, GGT5, GIMAP2, GLO1, GLRX, GNAI3, GNG10, GNPDA1, GPATCH3, GPSM3, GRAMD1A, GRIPAP1, GYG1, GZMA, GZMB, GZMK, H1-3, H2BC15, H3-3A, HAGHL, HAVCR2, HEPH, HEXD, HFM1, HPSE, HRH4, HSD17B7, HTR7, ICOS, IER3, IFNAR2, IFNGR1, IGSF6, IGSF8, IKBIP, IKBKB, IL18, IL18RAP, IL1A, IL1RAP, IL4R, INTS6L, IP6K1, IQSEC1, IRF2BPL, ITGA2B, ITGA6, ITGAM, ITGB3, IVNS1ABP, JUN, JUNB, KCNJ2, KLB, KLHL2, KPNA2, KSR1, LAPTM4A, LAT, LAT2, LCK, LDLRAP1, LEF1, LILRA4, LILRA5, LIPA, LITAF, LMNB1, LONRF1, LRCH1, LRG1, LY96, MAOA, MAPK14, MAPK6, MARCHF3, MDK, METRNL, METTL8, MIDN, MIEN1, MLLT3, MMD, MMP9, MSRB1, MSS51, MTO1, MUL1, MXD1, MYBPH, MYD88, MYO18A, NABP1, NAGK, NAGS, NASP, NCF4, NCLN, NDRG2, NDUFA12, NECAP1, NFE2, NFIL3, NFKBIB, NFKBIE, NIBAN1, NKAPD1, NOCT, NOTCH4, NR1H2, NRAP, NUCB1, NUDT15, OGDH, OSCAR, OTUD7B, PANX1, PAQR3, PARP16, PARVB, PDE4D, PDXK, PEF1, PF4, PGAP3, PGS1, PHOSPHO1, PIK3AP1, PIM3, PINK1, PKIG, PLD4, PLEKHO2, PLIN3, PLK3, PLOD1, PMM2, PNP, POR, PPARD, PPP1R10, PPP1R16B, PPP1R3B, PPP1R3D, PRDX6, PRKAB1, PRNP, PRPF18, PTGER4, PTK2B, PTPN1, PTPRJ, PTS, PTTG1IP, PXK, PYGL, PYY, RAB31, RAB3D, RALB, RALGDS, RAPGEF1, RBM33, RBM47, REC8, RELA, RELB, RELT, REM2, RETN, RFFL, RFLNB, RFT1, RHBDD1, RHBDL2, RHOC, RIPK3, RNF122, RNF167, RNF185, RNF19B, RP2, RPP21, RPS12, RPS27A, RPS6KA1, RTF2, RUBCNL, RUNDC3A, RUNX3, RYK, S100A8, S100A9, S1PR4, SAP30BP, SBNO2, SC5D, SCARB1, SCD, SDC1, SDC2, SDS, SEC24A, SELPLG, SGMS1, SH2B2, SH2D1A, SH3BP5, SHISA5, SIGLEC5, SLAIN2, SLC15A3, SLC19A2, SLC1A5, SLC25A32, SLC25A43, SLC2A3, SLC30A7, SLC35A2, SLC39A1, SLC45A4, SMAP2, SNAP29, SOCS3, SOCS6, SOD2, SPAG8, SPI1, SRRD, ST3GAL4, STAT3, STAT4, STAT5B, STK38L, STOM, SVIL, TACC3, TBC1D8B, TC2N, TCEAL2, TESC, TFE3, TFEB, TGFBI, TGM1, TGM3, THBD, THBS1, TIFA, TIMM8B, TIMP1, TINAGL1, TLR2, TLR4, TLR6, TMC1, TMEM120A, TMEM154, TMEM273, TMEM39A, TMEM43, TMLHE, TNFRSF1A, TNFRSF1B, TNFRSF21, TOX, TOX4, TRAPPC4, TRDMT1, TREM1, TRIB1, TRIM21, TRIM35, TSPAN9, TSPO, TUBB1, TXNL4B, TYROBP, UBALD1, UBALD2, UBE2H, UNC13D, UPP1, VAV1, VDR, VPREB1, VPS37C, VSIR, WBP2, WDFY4, WTAP, XK, XKR8, XPO6, YPEL3, ZER1, ZFAND5, ZNF274, ZNF529, ZNF674, ZNF687
Column: pone.0153615.s003.xlsx-LFMvHFM_D2-GeneName

Genes (116): ACER2, ACTA2, ADGRE1, AOC1, ARHGAP10, ARHGEF12, AVIL, B3GAT2, B3GNT5, BCAS4, BCHE, C19orf47, CALD1, CAMK1, CAMSAP2, CCL5, CD180, CD274, CD93, CDC42BPA, CDC42BPB, CDHR4, CLNK, CLU, CMTM5, DCT, DESI1, DOK5, DRC10, FAM149A, FBXO39, FCRL4, FKBP9, FOXP3, GALM, GBP1, GBP6, GGT1, GLRX, GP1BA, GP1BB, GP6, H2AX, HCST, HEPH, HFM1, IL1RAP, ITGA2, ITGA2B, ITGB3, JUP, KLF11, LAG3, LTF, MEGF9, METTL27, MGLL, MGME1, MIF, MT-CO3, MT-ND3, MYL9, NAA38, NCK2, P4HTM, PARP3, PARVB, PCSK2, PF4, PLXNB3, POLR1H, PPBP, PPP1R18, PRKAR2B, PTGS1, PYY, RAB4A, RAP2A, RBPMS2, REEP2, RGS1, RHBDL2, RHOU, RPL18A, RPS11, SCML2, SELENOP, SEPTIN5, SFT2D3, SIGLEC1, SLC16A12, SLC30A1, SORT1, SYN1, TAL1, TGM2, TGM3, TLCD3B, TLR4, TMEM144, TPM4, TREML1, TREX2, TRIM6, TTC9, TUBB1, VLDLR, WNT2B, WWC2, XK, ZCWPW1, ZDHHC2, ZNF33B, ZNF529, ZNF567, ZNF674
Column: pone.0153615.s003.xlsx-LFMvHFM_D6-GeneName

Genes (14): CLU, DOK5, DRC10, GGT1, HEPH, HFM1, ITGA2B, ITGB3, PARVB, PF4, RHBDL2, TUBB1, ZNF529, ZNF674
Column: pone.0153615.s003.xlsx-LFMvHFM_D0_D2_D6-GeneName

Genes (17): ARHGEF12, CALD1, CD274, CMTM5, DCT, FAM149A, GP1BB, GP6, KLF11, LTF, PLXNB3, RBPMS2, SIGLEC1, SLC30A1, TGM2, WWC2, ZDHHC2
Column: pone.0153615.s003.xlsx-LFMvHFM_D0_D6-GeneName

Genes (10): ACER2, ADGRE1, AOC1, B3GNT5, GLRX, IL1RAP, PYY, TGM3, TLR4, XK
Column: pone.0153615.s003.xlsx-LFMvHFM_D2_D6-GeneName

Genes (37): AKAP7, ARHGAP6, CCDC39, CROT, CXCL10, DDX59, ELMOD2, ETV7, FADD, FCAR, FXN, GALNTL5, IFI27L2, IFIT1, IFIT5, IGF2BP2, ISG15, ISG20, MFSD2B, NCOR1, NR4A3, OAZ1, PIGA, PMAIP1, PTPRK, RSAD2, S100A12, SEC62, SERPINB2, SPO11, SPOPL, TAF6L, TRDMT1, VASH1, XPO1, YBX3, ZNFX1
Column: pone.0153615.s003.xlsx-D0_only-GeneName

Genes (421): ABCB1, ABCC5, ABHD5, ABI3, ABTB3, ACSL1, ACSL4, ACSL6, ACVR1B, ADGRE2, ADGRG3, ADORA1, AGFG1, AGGF1, AIG1, AKAP10, AKAP13, ALAS1, ALDH5A1, ALOX5AP, ALPK1, AMBRA1, AP1S3, AP4B1, AP5B1, APH1B, APOBR, ARAP1, ARAP3, ARG2, ARHGAP26, ARID3A, ARID5A, ASAP3, ASPA, ASRGL1, ATF3, ATP1B1, ATP6V0D1, ATP6V1C1, B4GALT1, B4GALT5, BCL2A1, BCL2L15, BCL3, BIN3, BNIP5, BTG2, C1orf162, C4A, C4BPA, C5AR1, C5AR2, CAPN3, CARD19, CARS1, CASS4, CC2D2A, CCDC66, CCL23, CCND3, CCR1, CCRL2, CD14, CD27, CD28, CD3D, CD44, CD58, CD68, CD82, CD8B, CDC42EP4, CDKN2D, CDS2, CEP70, CEP78, CERS4, CFAP68, CFD, CHI3L1, CHST10, CITED2, CLPTM1, CMIP, COMMD9, COXFA4L3, CPEB2, CPT1A, CREB3L3, CRISPLD2, CRTAM, CRTC2, CSF2RA, CSF2RB, CSRNP1, CSTB, CTLA4, CYP2C8, CYTH4, DBF4, DBN1, DEDD2, DENND3, DHCR24, DHX34, DHX8, DIXDC1, DMTN, DNAJA4, DNMBP, DPH5, DUSP2, ECE1, EGFL7, EOGT, ETS2, EVI2B, FAM171B, FAM89A, FASLG, FBXL5, FCER1G, FFAR2, FGR, FLOT2, FOLR1, FOXN2, FOXO4, FURIN, GAB2, GABARAP, GALNT1, GAS7, GATAD2A, GATD1, GBA1, GCLM, GCNT4, GEN1, GFI1, GGT5, GIMAP2, GLO1, GNAI3, GNG10, GNPDA1, GPATCH3, GPSM3, GRAMD1A, GRIPAP1, GYG1, GZMA, GZMB, GZMK, H1-3, H2BC15, H3-3A, HAGHL, HAVCR2, HEXD, HPSE, HRH4, HSD17B7, HTR7, ICOS, IER3, IFNAR2, IFNGR1, IGSF6, IGSF8, IKBIP, IKBKB, IL18, IL18RAP, IL1A, IL4R, INTS6L, IP6K1, IQSEC1, IRF2BPL, ITGA6, ITGAM, IVNS1ABP, JUN, JUNB, KCNJ2, KLB, KLHL2, KPNA2, KSR1, LAPTM4A, LAT, LAT2, LCK, LDLRAP1, LEF1, LILRA4, LILRA5, LIPA, LITAF, LMNB1, LONRF1, LRCH1, LRG1, LY96, MAOA, MAPK14, MAPK6, MARCHF3, MDK, METRNL, METTL8, MIDN, MIEN1, MLLT3, MMD, MMP9, MSRB1, MSS51, MTO1, MUL1, MXD1, MYBPH, MYD88, MYO18A, NABP1, NAGK, NAGS, NASP, NCF4, NCLN, NDRG2, NDUFA12, NECAP1, NFE2, NFIL3, NFKBIB, NFKBIE, NIBAN1, NKAPD1, NOCT, NOTCH4, NR1H2, NRAP, NUCB1, OGDH, OSCAR, OTUD7B, PANX1, PAQR3, PARP16, PDE4D, PDXK, PEF1, PGAP3, PGS1, PHOSPHO1, PIK3AP1, PIM3, PINK1, PKIG, PLD4, PLEKHO2, PLIN3, PLK3, PLOD1, PMM2, PNP, POR, PPARD, PPP1R10, PPP1R16B, PPP1R3B, PPP1R3D, PRKAB1, PRNP, PRPF18, PTGER4, PTK2B, PTPN1, PTPRJ, PTS, PTTG1IP, PXK, PYGL, RAB31, RAB3D, RALB, RALGDS, RAPGEF1, RBM33, RBM47, REC8, RELA, RELB, RELT, REM2, RETN, RFFL, RFLNB, RFT1, RHBDD1, RHOC, RIPK3, RNF122, RNF167, RNF185, RNF19B, RP2, RPP21, RPS12, RPS27A, RPS6KA1, RTF2, RUBCNL, RUNDC3A, RUNX3, RYK, S100A9, S1PR4, SAP30BP, SBNO2, SC5D, SCARB1, SCD, SDC1, SDC2, SDS, SEC24A, SELPLG, SGMS1, SH2B2, SH2D1A, SH3BP5, SHISA5, SIGLEC5, SLAIN2, SLC15A3, SLC19A2, SLC1A5, SLC25A32, SLC25A43, SLC2A3, SLC30A7, SLC35A2, SLC39A1, SLC45A4, SMAP2, SNAP29, SOCS3, SOCS6, SOD2, SPAG8, SPI1, SRRD, ST3GAL4, STAT3, STAT4, STAT5B, STK38L, STOM, SVIL, TACC3, TBC1D8B, TC2N, TCEAL2, TESC, TFE3, TFEB, TGFBI, TGM1, THBD, THBS1, TIFA, TIMM8B, TIMP1, TINAGL1, TLR2, TLR6, TMC1, TMEM120A, TMEM154, TMEM273, TMEM39A, TMEM43, TMLHE, TNFRSF1A, TNFRSF1B, TNFRSF21, TOX, TOX4, TRAPPC4, TREM1, TRIB1, TRIM21, TRIM35, TSPAN9, TSPO, TXNL4B, TYROBP, UBALD1, UBALD2, UBE2H, UNC13D, UPP1, VAV1, VDR, VPREB1, VPS37C, VSIR, WBP2, WDFY4, WTAP, XKR8, XPO6, YPEL3, ZER1, ZFAND5, ZNF274, ZNF687
Column: pone.0153615.s003.xlsx-D2_only-GeneName

Genes (75): ACTA2, ARHGAP10, AVIL, B3GAT2, BCAS4, BCHE, C19orf47, CAMK1, CAMSAP2, CCL5, CD180, CD93, CDC42BPA, CDC42BPB, CDHR4, CLNK, DESI1, FBXO39, FCRL4, FKBP9, FOXP3, GALM, GBP1, GBP6, GP1BA, H2AX, HCST, ITGA2, JUP, LAG3, MEGF9, METTL27, MGLL, MGME1, MIF, MT-CO3, MT-ND3, MYL9, NAA38, NCK2, P4HTM, PARP3, PCSK2, POLR1H, PPBP, PPP1R18, PRKAR2B, PTGS1, RAB4A, RAP2A, REEP2, RGS1, RHOU, RPL18A, RPS11, SCML2, SELENOP, SEPTIN5, SFT2D3, SLC16A12, SORT1, SYN1, TAL1, TLCD3B, TMEM144, TPM4, TREML1, TREX2, TRIM6, TTC9, VLDLR, WNT2B, ZCWPW1, ZNF33B, ZNF567
Column: pone.0153615.s003.xlsx-D6_only-GeneName

Genes (1504): A2M, AAK1, AARS1, ABCA1, ABCC3, ABCC5, ABCD1, ABCG1, ABCG2, ABHD17C, ABHD2, ABI3, ABTB3, ACAA1, ACAA2, ACBD3, ACLY, ACO1, ACP2, ACP5, ACSL1, ACSL6, ACTA2, ACVR1B, ACVRL1, ADAM17, ADAM8, ADAM9, ADAMTS15, ADAR, ADCY4, ADGRE1, ADGRE2, ADORA1, ADORA2A, ADRB2, ADSL, AGAP3, AGO2, AGO4, AGPAT2, AIF1, AIFM1, AIFM2, AK2, AKAP10, AKAP13, AKAP19, AKAP7, ALAS1, ALDH1L2, ALDH4A1, ALDH9A1, ALDOC, ALKBH5, ALOX15, ALOX5, ALPK1, AMBN, AMBRA1, AMFR, ANG, ANGPT2, ANK1, ANK3, ANKFY1, ANKRD13D, ANKRD22, ANKS1A, ANO6, ANTXR2, ANXA1, ANXA2, ANXA4, ANXA5, AOC1, AP1S3, AP3S2, AP4S1, APBB1, APOBR, APOE, APPL2, AQP11, AQP9, ARF5, ARG2, ARHGAP21, ARHGAP25, ARHGAP26, ARHGAP27, ARHGEF10L, ARHGEF11, ARHGEF12, ARID5A, ARL11, ARL5B, ARL6, ARRDC4, ARSA, ASAP2, ASAP3, ASB13, ASB8, ASRGL1, ATAD1, ATF3, ATF5, ATF6, ATG4A, ATP10A, ATP10D, ATP13A3, ATP2A2, ATP2B1, ATP6V1A, ATP6V1C1, ATP6V1G3, ATP8B4, ATP9A, ATXN7, AVEN, AVIL, AZI2, AZU1, B2M, B3GALNT1, B3GLCT, B3GNT5, B4GALNT1, B4GALT3, B4GALT5, BACH1, BAG1, BAG3, BAIAP2L1, BAK1, BATF2, BBS2, BCAP29, BCAS4, BCHE, BCL2L1, BCL2L14, BCL2L15, BCL3, BCL7C, BID, BIN3, BIVM, BLNK, BLTP3A, BLZF1, BMX, BNIP5, BRD10, BSCL2, BTG3, C12orf57, C15orf61, C1R, C1orf162, C1orf54, C2, C21orf91, C2CD2, C2CD3, C3AR1, C4A, C5AR1, C5AR2, C9orf152, C9orf72, CA5B, CAB39L, CACUL1, CADM4, CALCRL, CALD1, CALHM2, CALHM6, CALR, CAPN3, CAPN5, CAPNS2, CAPRIN2, CARD6, CARS1, CASP1, CASP10, CASP3, CASP6, CAST, CBLN3, CBR3, CCDC102A, CCDC107, CCDC50, CCDC6, CCDC71L, CCL23, CCL4, CCND3, CCNG1, CCNL1, CCR1, CCR2, CCR4, CCR5, CCR7, CCRL2, CCSAP, CD101, CD14, CD180, CD1D, CD24, CD27, CD274, CD28, CD300C, CD300LB, CD300LF, CD300LG, CD38, CD3D, CD3E, CD3G, CD40, CD47, CD5, CD55, CD68, CD69, CD82, CD84, CD86, CD8A, CD8B, CD9, CD96, CDA, CDC25B, CDC42BPA, CDC42BPG, CDCA7L, CDHR4, CDS1, CEBPB, CEBPE, CELF1, CENPH, CEP152, CEP19, CEP192, CEP44, CETN3, CFAP36, CFB, CFLAR, CFP, CGAS, CHAC2, CHD1, CHD3, CHKA, CHMP5, CHST10, CHST11, CHST14, CHST2, CHURC1-FNTB, CIBAR1, CILK1, CISD1, CISH, CITED2, CKAP4, CLEC12A, CLEC1B, CLEC2B, CLEC7A, CLIC2, CLIP1, CLMP, CLNK, CLU, CLYBL, CMPK2, CMTM5, CNIH4, CNOT4, CNOT8, CNP, COA5, COL3A1, COQ8A, COQ8B, COX7A1, COX7A2L, COXFA4L3, CPEB4, CPNE2, CPNE3, CPT1C, CREB3L3, CREBRF, CREM, CRISPLD2, CRLF3, CRTAM, CRYBG3, CRYZ, CSF1R, CSF2RA, CSF2RB, CSF3R, CSGALNACT1, CSK, CSNK1E, CSRNP1, CTDSPL, CTIF, CTNNA1, CTSS, CTSZ, CTTNBP2NL, CUL7, CUX2, CXCL10, CXCL16, CXCR3, CXCR4, CYB5R3, CYBB, CYFIP1, CYP27B1, CYP2C8, CYREN, CYRIA, CYSLTR1, CYSLTR2, CYTH4, CYTIP, CZIB, DAAM1, DAPL1, DAXX, DBN1, DCP1B, DCT, DCUN1D3, DCUN1D4, DDI2, DDT, DDX60, DECR2, DEF6, DENND1B, DESI1, DHRS11, DHRS3, DHX34, DHX58, DHX8, DIAPH2, DLG1, DLG3, DLG4, DLG5, DMD, DNAJA1, DNAJA4, DNAJC1, DNAJC10, DNAJC13, DNAJC15, DNAJC28, DNMT3B, DOK5, DOP1B, DOT1L, DPY19L3, DRAM1, DRAM2, DRC1, DRC10, DTX3L, DUSP2, DUSP5, DUSP6, E2F3, ECE1, ECI2, ECM1, EDEM1, EEF1AKMT3, EEF1B2, EEIG1, EFCAB14, EHD4, EIF2AK2, EIF2AK3, EIF4E3, ELF1, ELF4, ELK3, ELK4, EMILIN2, ENO3, ENTPD4, ENTPD7, EPB42, ERG, ERP29, ESPL1, ETS1, ETV6, ETV7, EVI2B, EXT1, F10, F13A1, F5, F8, FADS3, FAM110A, FAM111A, FAM111B, FAM117B, FAM131B, FAM135A, FAM171B, FAM20B, FAM76A, FAM89A, FAS, FAU, FBXO39, FBXO48, FBXO7, FCER1G, FCGR1A, FCGR2B, FCHSD2, FCRL4, FCRL5, FES, FFAR2, FGD2, FGD4, FGFR1, FGFR1OP2, FGR, FILIP1L, FLT3LG, FLYWCH2, FMO4, FNDC3A, FOXJ2, FOXO1, FOXO3, FRMPD4, FRY, FUNDC1, FYB1, FYCO1, G6PD, GAB2, GABBR1, GADD45B, GALM, GALNT3, GAPT, GAREM2, GARIN5A, GAS6, GAS7, GATM, GBP1, GBP2, GBP4, GBP5, GBP6, GCLM, GCNT1, GCNT2, GCNT4, GDPD1, GDPD5, GFM2, GGH, GGT5, GIMAP2, GIMAP4, GIMAP8, GIPC2, GK5, GLMP, GLRX, GLYR1, GM2A, GMPPB, GMPR, GNG10, GNG2, GP1BA, GP1BB, GPAT4, GPHN, GPR183, GPRASP2, GPRASP3, GPX4, GRB7, GRK5, GSPT2, GSTA4, GSTK1, GXYLT2, GYG1, GZMB, GZMK, GZMM, H1-3, H2BC15, H3-3A, HAUS7, HAUS8, HAVCR2, HCST, HEATR5A, HELB, HEPH, HERC6, HES6, HEXB, HEXD, HFM1, HGF, HINT2, HIP1, HIRA, HIVEP1, HK3, HLA-C, HLA-DMB, HLA-F, HLX, HMBOX1, HMBS, HMCES, HMOX1, HMOX2, HNMT, HOMER2, HOMER3, HORMAD1, HS6ST1, HSD17B8, HSDL1, HSF2, HSP90B1, HSPA2, HSPH1, HTR7, HVCN1, HYAL3, ICAM3, ICOSLG, IDH2, IFFO2, IFI27L2, IFI30, IFI35, IFI44, IFI44L, IFIH1, IFIT1, IFIT2, IFIT3, IFIT5, IFITM1, IFT25, IFT38, IFT46, IFT54, IFT80, IGF1R, IGF2BP2, IGFBP4, IGIP, IGSF6, IKBKB, IL10, IL11RA, IL13RA1, IL15, IL15RA, IL16, IL18, IL18RAP, IL1A, IL1B, IL1RAP, IL27RA, IL2RG, IL3RA, IL4I1, IL4R, IL6ST, IL7, IL7R, ILRUN, IMMP2L, IMPA2, ING1, INPP1, INSR, INTS12, INTS4, INTS6L, IQGAP1, IQSEC1, IQSEC2, IRF1, IRF2, IRF2BPL, IRF3, IRF5, IRF8, IRF9, ISG15, ISG20, ISOC1, ITGA1, ITGA3, ITGA4, ITGAD, ITGAL, ITGAX, ITK, ITPK1, ITSN1, IVNS1ABP, JADE1, JAK2, JAKMIP1, JAML, JCAD, JUNB, JUP, KAT6A, KCNE3, KCNJ2, KCNT1, KCTD13, KDM5A, KDM7A, KDR, KEAP1, KEL, KHNYN, KHSRP, KIAA0040, KIAA0232, KIAA1191, KIF1B, KIFC2, KIT, KLRB1, KLRF1, KLRG1, KLRK1, KMO, KPNA2, KSR1, KYNU, LAG3, LAMP2, LAMTOR3, LAP3, LAPTM4A, LAPTM4B, LAT2, LCK, LCLAT1, LCN2, LCP2, LDLR, LDLRAD4, LDLRAP1, LEF1, LETM2, LGALS3, LGALS8, LILRA4, LILRA5, LIMD2, LIPA, LIX1, LMNB1, LMO2, LONRF1, LPAR6, LPCAT2, LPCAT4, LPXN, LRCH1, LRG1, LRIG1, LRP10, LRP11, LRP8, LRRK2, LTBP1, LTBP3, LTBR, LTF, LY75, LY9, LYN, LYST, LYZ, LZTS2, MAFB, MAFK, MAGED1, MAML3, MAN1A1, MAN1C1, MAOA, MAP2K6, MAP3K1, MAP3K11, MAP3K12, MAPK14, MAPRE2, MARCHF1, MARCHF3, MARCHF5, MARCKS, MARF1, MAST2, MASTL, MATK, MAX, MBD6, MCL1, MDFIC, MDK, MED12, MED13, MED16, MED25, MEFV, MEGF9, METTL1, METTL21A, MEX3D, MFNG, MFSD1, MFSD12, MGAT4B, MGAT5, MGLL, MGP, MICA, MID1IP1, MIDN, MIIP, MISO1, MKI67, MLEC, MLLT3, MLXIP, MMP25, MND1, MNDA, MOB3C, MORC3, MOV10, MPEG1, MPZL3, MR1, MREG, MS4A2, MS4A4A, MSRB1, MSRB2, MT-ATP6, MT-CYB, MT-ND6, MTCP1, MTHFR, MTO1, MUL1, MX1, MX2, MXD1, MYCBP2, MYCL, MYD88, MYH7B, MYL9, MYLK, MYO6, N4BP1, NABP1, NACA, NADK2, NAGK, NAMPT, NANS, NAP1L1, NAPA, NBN, NCALD, NCF2, NCK2, NCLN, NCOA1, NCOA3, NCOA7, NDRG2, NECAP1, NEDD4L, NEK3, NEMP2, NFE2, NFKBIE, NFKBIZ, NHERF2, NHSL1, NIBAN1, NIBAN2, NICN1, NIPSNAP3B, NIT2, NKIRAS1, NKX3-1, NLRC5, NLRP3, NLRX1, NMI, NOCT, NOD1, NOL9, NOP53, NOPCHAP1, NPC1, NPEPL1, NPRL2, NQO1, NR1H2, NR1H3, NREP, NRP1, NSA2, NSD3, NT5C3A, NT5DC2, NTAQ1, NTHL1, NUB1, NUDT15, NUFIP2, NUGGC, NXPE3, OAS1, OAS2, ODAD1, ODC1, OGFOD1, OLR1, OPTN, OSBPL9, OSCAR, OSGIN2, OSM, OSTF1, OTUD5, OTULINL, OXCT1, P2RX4, P2RY1, P2RY10, P2RY12, P2RY13, P2RY14, PACSIN1, PACSIN2, PADI2, PADI4, PAFAH2, PAK1, PANX1, PAPSS2, PARD6B, PARD6G, PARP10, PARP11, PARP14, PARP3, PARP9, PARPBP, PATL1, PBX3, PC, PCGF5, PCSK2, PDE12, PDE4A, PDE4B, PDE4D, PDE7A, PDE7B, PDE9A, PDIA4, PDK1, PEA15, PELI2, PFKFB2, PGBD1, PGD, PGRMC1, PGS1, PHC3, PHF11, PHF13, PHF2, PHGDH, PHPT1, PHTF2, PHYH, PIK3AP1, PIK3C2A, PIK3CG, PIK3IP1, PIM1, PIM3, PLA2G4A, PLA2G7, PLAAT3, PLAC8, PLAU, PLAUR, PLCD1, PLD2, PLEK, PLEKHG3, PLEKHM1, PLEKHO2, PLGRKT, PLIN3, PLIN5, PLOD1, PLOD3, PLXND1, PMAIP1, PMEPA1, PML, PMM2, PNP, POGLUT3, POLI, POLR2K, POR, PORCN, PPA1, PPARD, PPP1R15A, PPP1R16B, PPP1R3B, PPP2R2A, PPT2, PRCP, PREB, PREX1, PRF1, PRKAB1, PRKAR2A, PRKCH, PRNP, PRRG4, PRXL2B, PSAP, PSMA2, PSMA3, PSMA6, PSMB4, PSMB8, PSMB9, PSMD11, PSME2, PSTPIP2, PTGER3, PTGIR, PTGS1, PTGS2, PTH1R, PTK2B, PTPN1, PTPN12, PTPN13, PTPRO, PVRIG, PXK, PYURF, QKI, R3HDM1, RAB20, RAB28, RAB31, RAB38, RAB3D, RAB3IL1, RAB4A, RAB5A, RAB5C, RAB8A, RAB8B, RACK1, RAD23A, RAP2A, RARA, RASAL2, RASAL3, RASGEF1B, RASSF2, RASSF5, RAVER1, RBCK1, RBL2, RBM47, RBPJ, RBPMS2, RC3H1, RCAN1, RCAN3, REC8, REEP2, RELB, RELL1, REM2, REST, RETREG1, RFLNB, RFX5, RGL1, RGS1, RGS14, RGS2, RGS3, RHBDD1, RHBDF2, RHOC, RHOH, RHOU, RHPN2, RIC1, RICTOR, RILPL2, RINL, RIPK1, RIPK3, RIPOR3, RMI2, RMND5A, RNASE4, RNASEL, RNF114, RNF125, RNF128, RNF130, RNF144B, RNF152, RNF19B, RNF213, ROM1, RORC, RPL10A, RPL11, RPL13, RPL13A, RPL15, RPL17, RPL19, RPL21, RPL29, RPL30, RPL31, RPL32, RPL34, RPL36A, RPL37, RPL37A, RPL38, RPL39, RPL4, RPL6, RPL9, RPP21, RPS10, RPS13, RPS15, RPS16, RPS18, RPS20, RPS21, RPS23, RPS25, RPS27A, RPS28, RPS3, RPS3A, RPS4X, RPS5, RPS6, RPS7, RPS8, RPS9, RRAS, RRBP1, RSAD2, RUBCN, RUFY2, RUSC2, RYK, S100A1, S100A12, S100A4, S100A8, S100A9, S100B, SAMD3, SAMD8, SAMD9, SAMSN1, SAP30L, SAT1, SATB1, SBNO2, SCARB2, SCD, SCG5, SCIMP, SCMH1, SCNN1D, SCPEP1, SCRN2, SDC3, SDCBP, SEC24A, SELENOP, SELL, SELP, SEMA4D, SEPTIN11, SEPTIN3, SEPTIN5, SERPINB10, SERPINC1, SERPING1, SERTAD1, SESN1, SETDB2, SETX, SGK1, SGMS1, SGPP2, SH2D1A, SH3BGRL2, SH3BP2, SHC1, SHFL, SHISA5, SIAH2, SIGLEC1, SIGLEC5, SIPA1L1, SIRPB1, SIRPG, SKAP1, SLAMF6, SLC11A1, SLC15A3, SLC16A12, SLC16A6, SLC18A1, SLC22A15, SLC23A1, SLC25A28, SLC25A29, SLC25A38, SLC25A40, SLC25A43, SLC25A5, SLC27A3, SLC29A3, SLC2A3, SLC2A6, SLC30A1, SLC30A7, SLC35F6, SLC35G1, SLC36A4, SLC37A2, SLC37A4, SLC39A1, SLC39A8, SLC41A1, SLC45A4, SLC47A1, SLC4A11, SLC4A4, SLC6A4, SLC8B1, SLC9A5, SLCO2B1, SLCO4C1, SLPI, SMAD7, SMAGP, SMAP2, SMCR8, SMOX, SNRPD2, SNRPN, SNTB1, SNX10, SNX2, SNX24, SNX9, SOAT1, SOCS1, SOCS3, SOCS6, SOD2, SORL1, SP1, SP100, SP110, SP140, SPAG8, SPATS2L, SPI1, SPIN1, SPN, SPNS3, SPTLC2, SQLE, SRC, SREBF2, SRGAP2, SSBP2, SSH2, SSR1, SSR4, ST14, ST3GAL2, ST6GALNAC2, ST8SIA1, STAB1, STAC3, STAP1, STARD10, STARD3, STAT1, STAT2, STAT3, STAT4, STAU2, STEAP3, STEAP4, STIM2, STK10, STK40, STN1, STOM, STOML1, STX11, STX17, SULF1, SUN2, SUSD6, SYTL1, SYTL2, TAB2, TAB3, TAL1, TALDO1, TAOK2, TAOK3, TAP1, TAP2, TAPBP, TAPT1, TASL, TBC1D1, TBC1D10C, TBC1D2, TBC1D8B, TBL1Y, TBL2, TBXAS1, TC2N, TCAP, TCEAL2, TCF4, TCF7, TCIRG1, TCTN2, TDRD7, TEC, TEK, TENT4B, TENT5A, TERF2IP, TET2, TFE3, TFEC, TFG, TGFBI, TGM1, TGM2, TGM3, THBD, THBS1, TICAM1, TICAM2, TIE1, TIFA, TIMP1, TINAGL1, TLCD3B, TLN1, TLR2, TLR3, TLR4, TLR7, TLR8, TM6SF1, TMEM106A, TMEM107, TMEM140, TMEM141, TMEM144, TMEM167A, TMEM17, TMEM204, TMEM243, TMEM25, TMEM268, TMEM273, TMEM51, TMEM63A, TMEM9, TMEM91, TMLHE, TMOD1, TMOD3, TNF, TNFRSF1A, TNFSF10, TNFSF13B, TNFSF9, TNIP1, TNK2, TNKS, TNPO1, TNS3, TOB1, TOM1L1, TOMM34, TOP1, TOR1B, TOR3A, TPD52L1, TPGS2, TPM4, TPRG1L, TRAF5, TRAFD1, TRAPPC5, TRAT1, TREM1, TREML1, TRERF1, TREX1, TRIB1, TRIM14, TRIM21, TRIM26, TRIM3, TRIM39, TRIM5, TRIM59, TRIM6, TRIP12, TRPC3, TSC22D3, TSHZ1, TSPAN12, TSPAN13, TSPAN2, TSPAN33, TSPAN5, TTC31, TTC39B, TTC9, TTLL5, TUBA1B, TUBB1, TUBB6, TUFT1, TUT7, TXN, TXNDC16, TXNIP, TXNRD1, UAP1, UBA1, UBA7, UBALD2, UBAP1, UBASH3A, UBC, UBE2H, UBE2L6, UBR1, UBTD1, UBTD2, UNC5B, UPP1, UQCC3, USF1, USP25, USP53, USP6NL, USP8, USP9X, UVRAG, VAV3, VCPIP1, VDAC1, VDR, VEGFB, VIM, VLDLR, VNN2, VPS37C, VSIR, VSTM1, VWA5A, WARS1, WASF2, WASHC4, WBP2, WDFY1, WDFY3, WDFY4, WDR7, WDR76, WDTC1, WIPF1, WWP1, XAF1, XCR1, XIAP, XPO6, XPR1, XRN1, ZBP1, ZBTB32, ZC3H7A, ZC3HAV1, ZCCHC2, ZCWPW1, ZDHHC14, ZEB2, ZFAND5, ZFR2, ZMYND8, ZNF236, ZNF276, ZNF277, ZNF35, ZNF395, ZNF438, ZNF527, ZNF567, ZNF575, ZNF576, ZNF628, ZNF678, ZNF710, ZNF76, ZNF768, ZNF791, ZNF792, ZNFX1, ZRANB1, ZSWIM6
Column: pone.0153615.s001.xlsx-D2vD0_all-GeneName
Caption: (1091) increasing in expression on D2 and decreasing on D6 (909) or vice-versa (182) (**S1 Appendix**)  Time-course Differentially Expressed Gene Lists.Excel file of lists of differentially expressed genes across days for all 16 experimental gilts. 5 tabs.(XLSX)  Click here for additional data file

Paper: PMC4836665 (part 1 of 2)
